Paper: PMC3745945
Gene lists read by software from the paper's tables and supplementary files (Rummagene). Names were converted to human gene symbols, whatever the organism studied; row order is not kept.

Column: BMRI2013-634832.nxml--Unnamed_3
Caption: and Ohashi [25] developed a steganographic algorithm based on the redundant codon table (see **Table 1**)  The redundant DNA codon tableGCACGAGGAATACTACCATCAACAGTATGA
Genes (7): ATM, CGA, FBN2, GCA, ITGA2B, PCYT1A, TBX1
